Paper: PMC3844418
Gene lists read by software from the paper's tables and supplementary files (Rummagene). Names were converted to human gene symbols, whatever the organism studied; row order is not kept.

Column: 1471-2105-14-249.nxml--Reported_gene_s_by_study
Caption: some loci mapped to fewer than 4 genes. From these 77 genes, Gentrepid returned **1**  Comparison of reported genes and candidate disease genes predicted by Gentrepid using the gene search space from the adjacent mappingEVI1SLC39A8Corticosteroids & cardioprotectionGUCY1A3,CPS-sSLC39A12PLCE1AMPD3FESWNT9BC20orf174CTNNB1FGF5zf-C2H2CACNB2ATP2B1CYP1A2ZNF652
Genes (12): ADM ATP2B1 CACNB2 CSK FGF5 GOSR2 GUCY1A1 GUCY1B1 PLCE1 SLC39A8 ULK4 ZNF652

Column: 1471-2105-14-249.nxml--Predicted_candidate_gene_s
Genes (15): AMPD3 ATP2B1 CACNB2 CTNNB1 CYP1A2 FES FGF5 GUCY1A1 MECOM PLCE1 SLC39A12 SLC39A8 WNT9B ZNF652 ZNF831

Column: 1471-2105-14-249-S1.docx-0-Gene_locus
Caption: pressure (DBP). The study reported 45 likely candidate and confirmed disease genes (Additional file **1**)  Additional file 1: Table S1.Novel implicated loci, and reported candidate genes from the ICBP study. Table S2. OMIM hypertension associated genes used as seeds for the seeded disease gene approach  Click here for file
Genes (17): ADM ATP2B1 CABCOCO1 EBF1 FGF5 GOSR2 HFE JAG1 MECOM MOV10 PLCE1 PLEKHA7 SH2B3 SLC39A8 SLC4A7 ULK4 ZNF652

Column: 1471-2105-14-249-S1.docx-0-Candidate_gene
Genes (18): ADM ATP2B1 BAG6 CABCOCO1 CACNB2 EBF1 FGF5 GOSR2 HFE JAG1 NPR3 PLCE1 PLEKHA7 SH2B3 SLC39A8 SLC4A7 ULK4 ZNF652
